Paper: PMC11103890
Source: Rummagene, which extracts columns of genes from supplementary tables. Genes are given as human symbols even where the study used another organism, and not in the table's order.

Column: mmc1.pdf-7-Gene; mmc5.pdf-13-Gene
Genes (14): ACTA1, BAX, BCL2L11, DLX5, GAPDH, GATA6, HAND1, HTATSF1, NANOG, PDGFRA, POU5F1, S100B, SOX2, SOX9

Column: mmc3.xlsx-ZZZ3_interactors_ESC-1-Gene_names
Genes (488): ACAT2, ACIN1, ACSL3, ACTL6A, ADAR, AFG3L2, AGPS, AKAP8, ALDH3A2, ALYREF, APMAP, AQR, ARF4, ARF5, ARF6, ATP13A1, ATP1A1, ATP2A2, ATP2C1, ATP5F1A, ATP5F1B, ATP5MG, ATP5PB, ATP5PD, ATP5PO, BCAP31, BCAS2, BCLAF1, BUD31, CAD, CANX, CASP14, CCDC12, CCDC47, CCDC61, CCDC77, CCDC9, CCT6A, CCT8, CDC20, CDC40, CDC42, CDC5L, CEBPZ, CHTOP, CHUK, CKAP4, CLDN6, CLK3, CMC1, CNP, COPA, COQ5, COX4I1, COX5B, COXFA4, CPT1A, CRMP1, CRNKL1, CSE1L, CTNND1, CUTC, CWC22, CYP2S1, CYP51A1, DAD1, DAP3, DAPK3, DARS1, DCD, DDOST, DDX17, DDX21, DDX23, DDX24, DDX41, DDX5, DDX50, DECR2, DEK, DHCR24, DHCR7, DHX15, DHX30, DHX9, DLAT, DNAJA2, DPM1, DPM3, DPPA4, DPYSL2, DPYSL3, DSC1, DSG1, DYNC1H1, EARS2, EDC3, EFTUD2, EIF4A3, ELAVL1, EPCAM, EPHX1, EPRS1, ERH, ERLIN1, ERLIN2, ESYT1, FABP5, FADS2, FAM3C, FANCI, FARSA, FBL, FDFT1, FUBP3, FXR1, GAPDH, GBF1, GCN1, GFPT1, GGCT, GJA1, GLG1, GLYR1, GRAMD1A, H1-5, H4C1, HACD3, HADHA, HBZ, HEATR1, HELLS, HM13, HNRNPA0, HNRNPA2B1, HNRNPA3, HNRNPAB, HNRNPD, HNRNPF, HNRNPH1, HNRNPL, HNRNPM, HNRNPR, HNRNPU, HNRNPUL1, HNRNPUL2, HSD17B12, HSDL1, IARS1, IGF2BP1, IGF2BP2, IGF2BP3, IK, IKBKB, IKBKG, ILF3, IMMT, ISY1, ITGB1, KARS1, KCTD10, KDM1A, KPRP, KRT18, L1TD1, L2HGDH, LAMP1, LAS1L, LIN28A, LMAN2, LPCAT1, LRP2, LRPPRC, LRRC59, LSR, LSS, LUC7L2, LUC7L3, LUZP1, MAD2L2, MARCKS, MATR3, MBOAT7, MCM3, MCM4, MCM7, MDN1, MFAP1, MGST1, MLEC, MOV10, MRPS15, MRPS18B, MRPS22, MRPS23, MRPS26, MRPS27, MRPS35, MRPS5, MRPS9, MSH2, MSH6, MSI1, MTHFD1, MTHFD1L, MYBBP1A, MYCBP2, MYO1B, MYO9B, NAT10, NCBP1, NCBP2, NCBP3, NCOA5, NDC1, NDUFS3, NF1, NIPBL, NME4, NOC2L, NOL11, NOL6, NOP56, NOP58, NOP9, NOS1AP, NPLOC4, NSDHL, NTPCR, NUP107, NUP133, NUP155, NUP160, NUP188, NUP205, NUP85, NUP93, NUP98, OPA1, PABPC1, PABPC4, PABPN1, PAXBP1, PBXIP1, PCM1, PCMT1, PDHB, PDIA6, PELO, PELP1, PGAM5, PGRMC1, PGRMC2, PHB1, PHB2, PHF5A, PHGDH, PIP, PITPNB, PKD2, PNN, PNP, PODXL, PPHLN1, PPIA, PPIE, PPIG, PPIL1, PPP1R18, PRDX1, PRKDC, PRPF19, PRPF38A, PRPF38B, PRPF6, PRPF8, PSMC2, PSMC5, PSMC6, PSMD12, PSMD13, PSMD2, PSMD3, PTCD3, PYCR1, PYCR2, RAB10, RAB13, RAB18, RAB3B, RAB5C, RACGAP1, RAI14, RALA, RALY, RANBP2, RARS1, RBM17, RBM22, RBM39, RBM8A, RBMX, RCN2, RCOR2, RDH11, RFC2, RFC4, RNPS1, RPL10, RPL10A, RPL11, RPL12, RPL13, RPL14, RPL15, RPL17, RPL18, RPL18A, RPL19, RPL23, RPL23A, RPL24, RPL27, RPL27A, RPL28, RPL3, RPL30, RPL31, RPL34, RPL35A, RPL36, RPL4, RPL5, RPL6, RPL7, RPL7A, RPL8, RPN1, RPN2, RPS11, RPS13, RPS14, RPS15A, RPS16, RPS18, RPS19, RPS2, RPS23, RPS24, RPS25, RPS27L, RPS3, RPS3A, RPS5, RPS6, RPS8, RPS9, RRP12, RRP1B, RSL1D1, RSRC1, RTN3, RTN4, RUVBL1, RUVBL2, SACM1L, SAFB, SAFB2, SAP18, SCRIB, SDHA, SEC13, SEC61A1, SEC63, SEH1L, SF3A1, SF3A2, SF3A3, SF3B1, SF3B2, SF3B3, SF3B5, SFPQ, SGPL1, SHKBP1, SLC16A1, SLC1A5, SLC25A1, SLC25A11, SLC25A3, SLC2A1, SLC3A2, SLC7A5, SMARCA4, SMARCA5, SMU1, SNRNP200, SNRNP40, SNRNP70, SNRPA, SNRPB2, SNRPC, SNRPD2, SNU13, SNW1, SNX8, SON, SPTLC1, SPTLC2, SQSTM1, SRP14, SRPRB, SRRM2, SRSF1, SRSF10, SRSF3, SRSF7, SRSF9, STOML2, STT3A, SUN2, SYNCRIP, SYNE2, TARDBP, TBL3, TCP1, TECR, TEX10, TFCP2, TFIP11, THOC1, THOC2, THOC5, THOC6, THRAP3, TIMM44, TM9SF3, TMED10, TMED2, TMED9, TMEM33, TMT1A, TMUB1, TMX1, TNPO1, TRA2A, TRA2B, TRIM46, TRIM71, TRIP10, TRMT1, TUFM, U2AF1, U2AF2, U2SURP, UBL5, UFD1, UGDH, UPF1, UQCRC2, UTP20, UTP4, UTP6, VAC14, VAPA, VAT1, VDAC1, VDAC2, WDR18, WDR43, WDR75, WRNIP1, XAB2, XPO1, XPO5, XRCC6, YBX1, YIPF4, YLPM1, YTHDC1, ZCCHC17, ZCCHC3, ZMYM3, ZNF157, ZNF444, ZSWIM9, ZW10, ZZZ3

Column: mmc3.xlsx-ZZZ3_interactors_ESC-2-Gene_names
Genes (869): AAAS, AASS, ABCD3, ABCF1, ACAA2, ACADM, ACADVL, ACAT2, ACBD3, ACIN1, ACSL3, ACSL4, ACTL6A, ACTN1, ACTN4, ACTR2, ACTR3, ADAR, AFG3L2, AGPS, AIF1L, AKAP8, ALDH18A1, ALDH1B1, ALDH3A2, ALDOA, ALG2, ALG5, ALPL, ALS2, ALYREF, ANO10, APMAP, APOE, ARF4, ARF5, ARL1, ARL6IP1, ARL6IP4, ARL8A, ARPC2, ARPC4, ATL2, ATP13A1, ATP1A1, ATP1B3, ATP2A2, ATP5F1A, ATP5F1B, ATP5F1C, ATP5F1D, ATP5ME, ATP5PB, ATP5PD, ATP5PF, ATP5PO, ATP6V0D1, ATR, ATRIP, BAG2, BASP1, BAX, BCAP31, BMS1, BNIP1, BOP1, BPNT2, BRIX1, BSG, BST2, BTAF1, BYSL, BZW1, BZW2, C1QBP, CACTIN, CAD, CALM1, CALR, CALU, CANX, CAPZB, CBX3, CBX5, CCDC47, CCDC9, CCT6A, CD9, CDC42, CDH1, CDK1, CDS2, CEBPZ, CENPV, CERS2, CFL1, CHCHD3, CHP1, CHTOP, CHUK, CIAO1, CIP2A, CISD2, CKAP4, CKAP5, CLPTM1, CLUH, CMC1, CNP, COPA, COPB1, COPB2, COPG2, COQ5, COQ8B, COX4I1, COX5A, COX5B, COX7A2, COX7C, COXFA4, CPD, CPT2, CRMP1, CSDE1, CTBP2, CTNNA1, CTNNB1, CTNND1, CTPS1, CUTC, CWC22, CYB5A, CYB5B, CYB5R3, CYP2S1, CYP51A1, DAD1, DAP3, DAPK3, DARS1, DCAF13, DDOST, DDRGK1, DDX1, DDX17, DDX18, DDX20, DDX21, DDX27, DDX39A, DDX41, DDX47, DDX5, DDX50, DDX56, DDX6, DEK, DGKZ, DHCR24, DHCR7, DHRS7, DHRS7B, DHX15, DHX30, DHX9, DIS3, DKC1, DLAT, DNAAF5, DNAJA1, DNAJA2, DNAJA3, DNAJB11, DNAJC10, DNMT3B, DNTTIP2, DPM1, DPM3, DPPA4, DPYSL2, DPYSL3, DSC1, DSG1, DYM, DYNC1H1, DYNLL1, EBNA1BP2, ECPAS, EDC3, EDC4, EEF1G, EEF2, EFTUD2, EIF2S1, EIF2S2, EIF4A3, EIF5A, EIF6, ELAVL1, EMC1, EMC2, EMD, EMG1, EPCAM, EPHX1, EPRS1, ERG28, ERGIC1, ERH, ERLIN1, ERLIN2, ERP44, ESYT1, EXOC5, FADS1, FADS2, FAF2, FAM184B, FAM3C, FANCD2, FANCI, FAR1, FARSA, FASTKD2, FASTKD4, FBL, FCF1, FDFT1, FGF2, FKBP11, FKBP8, FLII, FLNA, FLOT1, FLOT2, FTSJ3, FUBP1, FUBP3, FXR1, GALK1, GALNT2, GALNT7, GAPDH, GART, GBF1, GCN1, GEMIN4, GFPT1, GFPT2, GJA1, GLG1, GLYR1, GNAI3, GNB1, GNL3, GNPAT, GOLGA5, GOLGB1, GOLM1, GOLPH3, GOSR2, GPC4, GPX8, GTF2I, GTF3C1, GTF3C4, GTPBP4, HACD3, HACL2, HADHA, HADHB, HBZ, HEATR1, HELLS, HERC1, HM13, HMGA1, HMGB2, HMOX2, HNRNPA2B1, HNRNPA3, HNRNPAB, HNRNPC, HNRNPD, HNRNPF, HNRNPH1, HNRNPH3, HNRNPL, HNRNPR, HNRNPU, HNRNPUL1, HNRNPUL2, HSD17B12, HSD17B7, HSDL1, HSP90AA1, HSP90B1, HSPA5, HSPE1, HYOU1, IARS1, IDH3A, IGF2BP1, IGF2BP3, IGF2R, IK, IKBKB, IKBKG, ILF2, ILF3, IMMT, IMP3, IMP4, ITGB1, IVD, JAGN1, JUP, KARS1, KDM1A, KHSRP, KIFC1, KRR1, KRT18, L1TD1, L2HGDH, LAMP1, LAS1L, LBR, LDAH, LEMD2, LEMD3, LETM1, LIN28A, LMAN1, LMAN2, LMNB1, LMNB2, LONP1, LPCAT1, LRPPRC, LRRC59, LSS, LUC7L2, LUC7L3, LUZP1, M6PR, MAGT1, MAN2A1, MARCKS, MARCKSL1, MATR3, MB21D2, MBOAT7, MCCC1, MCCC2, MCM3, MCM4, MCM5, MCM7, MDN1, MFGE8, MGST1, MIA2, MIA3, MKI67, MLEC, MLH1, MMS19, MOGS, MORF4L2, MOV10, MPHOSPH10, MRPS15, MRPS16, MRPS18B, MRPS22, MRPS23, MRPS26, MRPS28, MRPS35, MRPS5, MRPS6, MRPS7, MRPS9, MRTO4, MSH2, MSH6, MSMO1, MT-CO2, MTCH2, MTDH, MTHFD1, MTHFD1L, MTOR, MTPAP, MYBBP1A, MYH14, MYH9, MYL6, MYL6B, MYL9, MYO1B, MYO9B, NAMPT, NAP1L1, NAPA, NAT10, NBAS, NCAPD2, NCBP1, NCBP2, NCLN, NCOA5, NDC1, NDUFA13, NDUFA5, NDUFA6, NDUFAF2, NDUFS1, NDUFS2, NDUFS3, NDUFV1, NES, NF1, NFXL1, NGDN, NIPBL, NIPSNAP1, NOC2L, NOC4L, NOL10, NOL11, NOL6, NOL7, NOM1, NONO, NOP14, NOP2, NOP56, NOP58, NOP9, NOS1AP, NPLOC4, NPM1, NSDHL, NSF, NTPCR, NUCLEOLIN, NUP107, NUP133, NUP155, NUP160, NUP205, NUP210, NUP37, NUP85, NUP93, NUP98, OAT, OCIAD2, OPA1, ORC5, P4HB, PA2G4, PABPC1, PABPC4, PABPN1, PAK1IP1, PARP1, PAXBP1, PCK2, PCM1, PCMT1, PCNA, PCYOX1, PDCD11, PDHA1, PDHB, PDIA3, PDIA4, PDIA6, PDK3, PDS5A, PDXDC1, PELO, PELP1, PES1, PEX3, PFKL, PFKP, PGAM5, PGRMC1, PGRMC2, PHB1, PHB2, PHF5A, PHF6, PITPNB, PLIN2, PLIN3, PLK1, PNN, PNO1, PODXL, POLR2B, POR, PPAN, PPIB, PPIG, PPOX, PRDX1, PRDX2, PRKCSH, PRORP, PRP4K, PRPF19, PRPF40A, PRPF6, PRPF8, PRXL2A, PSAP, PSIP1, PSMC4, PSMC5, PSMC6, PSMD1, PSMD13, PSMD2, PSMD3, PSMD8, PTBP1, PTCD3, PTDSS1, PTPN1, PTRH2, PWP2, PYCR1, PYCR2, QPCTL, RAB10, RAB13, RAB14, RAB18, RAB1A, RAB2A, RAB34, RAB3GAP1, RAB5A, RAB5C, RAB6A, RAB7A, RAB9A, RABL3, RACK1, RAI14, RALA, RALY, RAN, RANBP2, RAP1B, RARS1, RARS2, RBBP6, RBM22, RBM28, RBM39, RBM8A, RCC2, RCL1, RCN2, RDH11, RDH14, REEP5, REEP6, RER1, RFC1, RFC3, RFC4, RFC5, RFT1, RIF1, RNPS1, RPF2, RPL10, RPL10A, RPL11, RPL12, RPL13, RPL14, RPL15, RPL17, RPL18, RPL18A, RPL22, RPL22L1, RPL23A, RPL24, RPL27, RPL27A, RPL3, RPL30, RPL31, RPL32, RPL34, RPL35, RPL35A, RPL36, RPL37A, RPL38, RPL4, RPL5, RPL6, RPL7, RPL7A, RPL7L1, RPL8, RPL9, RPLP2, RPN1, RPN2, RPS12, RPS13, RPS14, RPS15, RPS15A, RPS16, RPS18, RPS2, RPS20, RPS23, RPS24, RPS25, RPS27, RPS27A, RPS27L, RPS28, RPS3, RPS3A, RPS4X, RPS5, RPS6, RPS8, RPS9, RPSA, RRP1, RRP12, RRP1B, RRP9, RRS1, RSL1D1, RTCB, RTN3, RTN4, RTRAF, RUVBL1, RUVBL2, SACM1L, SAFB, SAP18, SBF2, SCAMP1, SCAMP3, SCRIB, SDAD1, SDHA, SEC11A, SEC13, SEC22B, SEC61A1, SEC61B, SEC63, SEH1L, SERBP1, SF3A1, SF3A2, SF3A3, SF3B1, SF3B2, SF3B3, SF3B5, SF3B6, SFT2D3, SFXN1, SGPL1, SHMT2, SKP1, SLC16A1, SLC1A5, SLC25A1, SLC25A11, SLC25A13, SLC25A3, SLC25A5, SLC29A1, SLC2A1, SLC38A1, SLC39A7, SLC3A2, SLC7A5, SLIRP, SMARCA4, SMARCA5, SMC1A, SMC2, SMC3, SMC4, SMPD4, SMU1, SNRNP200, SNRPA1, SNRPD2, SNRPF, SNU13, SNW1, SPART, SPCS1, SPCS2, SPCS3, SPTAN1, SPTBN1, SPTLC1, SPTLC2, SQLE, SQSTM1, SRP14, SRP68, SRP72, SRP9, SRPRA, SRPRB, SRSF1, SRSF10, SRSF3, SRSF7, SRSF9, SSR3, SSR4, STAT3, STK26, STOML2, STT3A, STT3B, SUCLA2, SYNCRIP, SYNE2, TARDBP, TBC1D15, TBL2, TBL3, TCOF1, TCP1, TECR, TEX10, TFAM, TFCP2, TFIP11, THRAP3, TIMM44, TIMM50, TKT, TM9SF2, TM9SF3, TM9SF4, TMED1, TMED10, TMED2, TMED3, TMED4, TMED5, TMED7, TMED9, TMEM165, TMEM205, TMEM214, TMEM33, TMEM41B, TMPO, TMT1A, TMTC3, TMX1, TMX2, TMX3, TNPO1, TNPO3, TOMM22, TOMM40, TOMM5, TOMM70, TOP1, TOP2A, TOP2B, TPD52, TPD52L2, TRA2B, TRIM24, TRIM28, TRIM33, TRIM71, TRIP10, TRIP6, TRMT1, TSPAN6, TUBA4A, TUBB, TUFM, U2AF2, U2SURP, UBTF, UBXN4, UFD1, UFL1, UGDH, UGGT1, UNC45A, UQCR10, UQCRC1, UQCRC2, UQCRH, UTP11, UTP14A, UTP15, UTP18, UTP20, UTP4, UTP6, UTS2, VAPA, VAPB, VAT1, VCP, VDAC1, VDAC2, VDAC3, VIL1, VIM, VKORC1L1, VPS13A, VRTN, VSNL1, WDHD1, WDR12, WDR18, WDR3, WDR36, WDR43, WDR46, WDR75, WRNIP1, XAB2, XPO4, XPO5, XPOT, XRCC5, XRCC6, YBX1, YIPF4, YTHDC2, ZCCHC17, ZCCHC3, ZFPL1, ZMPSTE24, ZMYM2, ZMYM3, ZNF157, ZNF281, ZNF326, ZW10, ZZZ3
